Paper: PMC8642543 (part 3 of 3)
Source: Rummagene, which extracts columns of genes from supplementary tables. Genes are given as human symbols even where the study used another organism, and not in the table's order.

Column: 41467_2021_27153_MOESM10_ESM.xlsx-DEP_-_Cristae_Formation-PN-BL_DEP_ANOVA_T-TEST; 41467_2021_27153_MOESM10_ESM.xlsx-DEP_-_Cristae_Formation-PH-PN_DEP_ANOVA_T-TEST; 41467_2021_27153_MOESM10_ESM.xlsx-DEP_-_Cristae_Formation-PR-PH_DEP_ANOVA_T-TEST; 41467_2021_27153_MOESM10_ESM.xlsx-DEP_-_Cristae_Formation-PH-BL_DEP_ANOVA_T-TEST; 41467_2021_27153_MOESM10_ESM.xlsx-DEP_-_Cristae_Formation-PR-BL_DEP_ANOVA_T-TEST; and 1 more
Caption: classes and/or metabolic pathways (defined in Supplementary Data 6) as determined in Supplementary Data **7**  Supplementary Data 7
Genes (8): APOO, CHCHD3, APOOL, OMA1, MTX2, MTX1, IMMT, TMEM11
